Source: Rummagene, which extracts columns of genes from supplementary tables. Genes are given as human symbols even where the study used another organism, and not in the table's order.

Genes (7): PCM1, ELAVL2, TDRD1, KPNA2, TKTL1, TOP2A, DDX4
Column: 42003_2025_8319_MOESM1_ESM.pdf-28-Protein; 42003_2025_8319_MOESM1_ESM.pdf-111-Protein; 42003_2025_8319_MOESM2_ESM.pdf-0-Protein

Paper: PMC12144202
